Paper: PMC8703071
Source: Rummagene, which extracts columns of genes from supplementary tables. Genes are given as human symbols even where the study used another organism, and not in the table's order.

Column: main.nxml--Gene
Caption: were assigned into five immune function categories (Th1, Th2, Treg, inflammation, and innate responses; **Table 1**)  Functional grouping by immune response and source of RNA expression data for the purpose of conducting combined analysisTLR4TLR2TLR5GM-CSFMIP-1βIL8IL1βIL15IL2IL12αIL12βIL18IFN-γMHC IIβTGF-β1SOCS3P20KIL10IL6
Genes (10): TLR5 IL10 IL6 SOCS3 IL18 IL2 TLR4 TLR2 CXCL8 IL15
